Paper: PMC5541510
Source: Rummagene, which extracts columns of genes from supplementary tables. Genes are given as human symbols even where the study used another organism, and not in the table's order.

Column: parasite-24-31.nxml--Isolates
Caption: is summarized in Figure 1. All positive specimens at different loci are listed in **Table 2**  Genotypes of Giardia duodenalis isolates from dogs in Chengdu, Yaan, and Leshan in Sichuan province, China at the bg, gdh, and tpi lociCD02CD17CD18CD21CD23CD25CD27CD28CD31CD32CD33CD35CD36CD40YA16YA49YA60LS19
Genes (10): FCER2, CD36, CR2, CD27, ITGB2, CD33, CD28, CD40, PECAM1, CR1
